Paper: PMC13596727 (part 1 of 2)
Source: Rummagene, which extracts columns of genes from supplementary tables. Genes are given as human symbols even where the study used another organism, and not in the table's order.

Column: jciinsight-11-192830-s104.xlsx-Blood_markers_Figure1-gene
Genes (1004): GNB2 IVD WASHC3 RNASET2 TENT5A NDUFB5 SLIRP CALM1 OAS3 DSTN HSBP1 RPS27L PARP1 TESC LILRB1 ITGAL CLIC1 SHFL HLA-DRB5 ZFP36L1 CDH23 SCRN1 HLA-DMB KLF2 EGR1 ZNF281 PARP9 SP100 FCGR3A RAC2 FCGRT MAP4K2 NAAA SAMD9L AHNAK MAP3K8 FCGR1A C1QBP UNC93B1 SLC25A37 RIN1 SAMD4A ADGRE5 PSMC2 GASK1B ISG20 CALHM6 JPT1 NEDD9 EIF3K NDUFAF3 LBR RPS27 ATP1A1 RPL13 SORBS3 RNASE2 DOCK5 EGR2 PLD4 PFDN1 LYSMD2 NDUFB2 PHACTR1 RPSA TRIM22 LIPA ZFAND5 RAB10 RAPGEF1 MBD2 LRRK2 NMI HYCC1 RPS6 ADAR XAF1 RFTN1 AP2A1 DMXL2 CCT5 RNASE6 CEBPA PDK4 KIAA0319L RGS19 LGALS9 CSF1R ANXA5 SNN NDUFV2 HAX1 APLP2 AIP MX1 NDUFA6 PPM1N RBM5 SEPTIN9 RPS29 SAMD9 CD14 CASP3 CHCHD10 CCNL1 PTGES3 TAOK3 S100A8 NAPA CX3CR1 IFITM2 SARAF HSPA8 COX7A2 NPC2 TLR4 TES PDIA3 PKN1 POLD4 WASF2 PTPN6 ARAP2 PTPRC HSP90AA1 OASL HES4 POMP IL3RA SLC2A3 TMBIM4 IL17RA PFN1 S1PR4 MYO1G LDHA AIF1 ACTR3 RPL12 SDCBP NABP1 CFL1 PSMD8 MAFB AP1M1 PILRA SNU13 VAMP8 TLR2 HLA-C HSPB1 CIITA CDKN2D MYL12B CD99 CLEC4D RASSF5 XRN1 ANXA1 PSMA7 NDUFB4 RPL8 TMEM170B MDH2 AOAH PTGS2 MAPKAPK3 NDUFA1 SLAMF7 EIF3D ANKRD13D PARP12 CALHM2 ACTN1 COMMD7 ALOX5AP RBBP8 PECAM1 COX6B1 TCF7L2 SH3BP2 HLA-DQB1 FLNA AQP9 HLA-E F5 IRF9 CD55 FAM107B NINJ1 TBC1D10A PRDX4 ARL6IP4 CCDC88C ZC3HAV1 EPB41L3 CD4 ZCCHC2 MPP7 RALY RASGEF1B SEC14L1 NFKBIZ IGSF6 S100A9 PSMC3 CDKN1A PAG1 SLC25A6 ZNF706 FPR1 ACTB MSRB1 SCO2 SLC2A6 GCH1 RPS5 LRRC25 LMNB1 CARD16 CD52 EDEM3 SELL CCL3 FGL2 MIDN PSAP TNFRSF8 RTN1 CUL1 GNG5 PYGL CIRBP RPL18A IGF2R PGK1 RPL10 PCGF5 CCND3 VAMP5 CALM2 KLF3 HLA-DRB1 PAPSS2 RPL17 TSTD1 TMEM154 GPR183 NDUFB3 ADK ATP5MF IFI44L MAT2A CYP1B1 CTSC PSMB10 RPL41 SAP18 MCOLN1 ARHGAP24 TYROBP CKS1B RAB27A CDK2AP1 FAM32A PPDPF FMNL2 CES1 METRNL LCP2 RBMS1 TBXAS1 STIM2 TALDO1 HSPH1 RPLP0 PTPN1 ARRB1 CORO1B IL6ST RPS21 DOK2 YPEL2 VPS53 RAP1B CREB5 RFLNB PTP4A2 EIF5A RNF24 PDLIM5 SMCHD1 RHOG SGK1 GLUL MRPS21 TRIM56 S100A4 CCZ1 UBASH3B CSTA SELENOW VMP1 IFIT2 LAP3 ANXA6 SNRPC IER5 DDX60L QPCT ZFP36 TPPP3 CKB PLAGL2 ADRM1 PIK3CG ALDH16A1 HSP90B1 COXFA4 SPI1 ID2 MS4A7 VAV1 MPHOSPH8 PTMA CPD FAM89B RGS2 HMGN2 OAS2 ARPC3 HERC5 NCOA7 NUB1 RAB8A DRAP1 IVNS1ABP B2M RPS19 RAB29 LIMD2 CD48 HLA-DQA1 NME2 PSME1 JUN VPS29 PYCARD RPS9 GPBAR1 CCR1 SSBP4 KLF10 RHOC BCL6 ATP5F1B BTG1 PPP1R7 PSMB1 BLOC1S1 PDCD5 C1orf56 LAIR1 CR1 MTARC1 ZNF703 CXCL8 MYD88 SUN2 AGPAT3 CALML4 CD63 CALR TBCB SCIMP CACUL1 MSN SLFN5 PSMB8 C1QA TADA3 CACYBP TSPAN14 AMPD2 RRAS M6PR DUSP6 ABCC3 CHMP5 GMFG ITGAM SLC40A1 PEBP1 TMEM176B PFKL DCTN3 CNDP2 USP15 COX5B HEG1 RPS25 SSB KCTD12 RPL23A LGALS2 CST3 NDUFA5 TMC6 NECAP2 LYL1 GPCPD1 SH3BP1 SAMHD1 CD81 SFMBT2 TUBA1B RPS16 SET PLXNB2 PPM1G KLF6 GBP4 NFATC1 NUP58 CLEC10A PML JAK2 RICTOR CAPZB EML4 IFIH1 PHTF2 IL1B CIAO2B LSP1 DEDD2 LY86 OAS1 GSTK1 MICAL1 MIS18BP1 AGFG1 RPS8 CREBL2 MIEN1 STK10 TBC1D10C YIF1A SIGLEC10 AP5B1 FGD2 CRTAP GBP5 RPS23 RARA SNX18 HELZ PSMD4 APOBEC3C SIVA1 NKTR BAZ2B PLIN2 CYC1 CAPNS1 SVIL PLEKHO1 SELPLG ATF5 RBX1 CD83 LILRA2 CLEC2B CCM2 IL13RA1 RASAL3 BTK CTSA NSMF CFP ARHGEF40 CD47 UTRN LSM6 ADA SIGLEC1 PITPNM1 SAXO6 CD79B MT2A SERF2 MRPL13 GPR65 RBM38 PPM1K HIGD1A PRMT2IP LNPEP TMPO MICOS13 RYBP CPVL ATP5MK VASP VMA22 SPRED1 DBNL MAPK14 BRI3 WDR11 CD300LF SRI WDR1 PRMT2 MAP4K4 SERPINA1 DECR1 NFKBIA LILRA5 NDUFA13 NAP1L1 LDHB RAB37 TRIM14 S1PR3 ICAM4 DAZAP2 MYOF CHST2 RPS18 TNFAIP2 LFNG DUSP5 FKBP1A C11orf21 GUK1 MAP2K2 CSNK1G2 TCF4 SEPTIN6 LRRFIP1 SNAPC3 ADISSP SEC11A RPL19 RPL38 APEX1 TFEC NACA LPGAT1 SCPEP1 GRK6 MS4A6A CTSL EMC7 CPEB4 FOSB VCAN RPL27A MARCKSL1 PSMC4 RTN3 BCL2A1 PRELID1 PSMA4 PTPN18 UCP2 UBE2L6 BASP1 ST3GAL5 CHST7 C1orf162 CDKN1C CD300A ALDH1A1 PSMB9 FTL NOL7 EMP3 VPS35 CD302 RPL4 HSP90AB1 RELT RPL10A ASAH1 LYN PTGER4 RASGRP2 NR4A2 ERICH1 RPL36AL PPP1CA FUOM PPP1R14B PGD CCDC90B RASSF3 CYTIP S100A12 FNDC3B HELZ2 UNC119 PLBD1 NRG1 PLAAT4 DTX3L ADGRE2 COX6C RPL7A HLA-DMA RABGAP1L RPL13A HLA-F STEAP4 NAIP PLAC8 PMVK TMEM134 APOL6 LYST GNG2 ITGAX PIEZO1 TAGLN2 MOSPD2 PPIA AGTPBP1 HSH2D BID CSTB KDM1B LILRB2 RPL3 MVP IRF7 COTL1 MS4A4A ICAM3 HNRNPA1 RAP1GAP2 IFI6 TCIRG1 YWHAH TAP1 SECTM1 TXNIP CFD IER2 FZD1 TSPO IKZF1 RPS4X TIMP1 SNX5 CDK6 EPS8 LILRA1 ANXA4 RAB11FIP1 NAMPT UBE2J1 HLA-DPB1 FTH1 LTB RBP7 MMP24OS ARPC1B BAX EZR SERPINB1 RNF144B SWAP70 CTSD NME1 RSAD2 TREM1 GBP2 TNFRSF1B AHSA1 TRIB1 GTF2I VMO1 FBP1 TPM3 PDIA6 APH1B NOL4L AAMP ANPEP MTPN PABPC4 SLC25A5 RGS12 HAGH MARCO LRPAP1 EAF2 TAF10 TNFSF13B WARS1 C5AR2 NFE2 MGLL MFSD12 PCBP2 ARL6IP5 CAMK2D HSPA5 C18orf32 CEBPB IDH2 FPR2 TNFRSF14 FOSL2 CDC42 CIB1 TAGLN S100A11 HIPK2 LAMTOR1 IFIT1 BST2 IFI35 CYCS MX2 LY6E ABHD5 MCL1 CD93 CSF3R TPT1 SOD1 FABP5 RPL14 HNRNPDL RHOF RPL26 TPMT SLC36A4 CRIP1 BIN2 FES MLX STK17B LYPD2 FAM110A PWWP2B VIM PDLIM2 RNH1 UBC CTNND1 RPS2 DUSP1 MAD1L1 TMEM123 KRAS MEGF9 IFI44 HMOX1 MXD1 FBXL5 PGAM1 SELENOH SYTL1 IFITM3 NT5C CUX1 PIK3AP1 GBP1 MARCKS SPN ADGRE1 ACAA1 GADD45B SLC11A1 BIRC3 MAGED2 AIG1 SIDT2 NDUFA12 STXBP2 CD36 SRGN GPR155 PTPRE OAZ1 PID1 HLA-DPA1 UQCRB PRDM1 DDAH2 COX7B P2RX1 GNAI2 PSME2 HEBP2 NCF1 STAT1 C5AR1 SH2B2 SLC44A2 DDX24 FAM162A PNPLA6 FCER1G CD37 RBBP7 HSPE1 TYMP DYNC1LI1 RGS18 ARHGDIB GIMAP7 C19orf38 HNRNPU S100A6 VNN2 CYFIP2 NR4A1 CYTH4 YBX1 SNRPB APOBEC3G EHBP1L1 COX6A1 PADI4 HIGD2A ACSL1 EIF6 EEF1B2 TBC1D1 H2AZ1 NDUFA7 BANF1 CCDC12 IFI30 SH2D3C EMB COX8A SORL1 SGPP1 ZBTB7A TMEM176A IFIT3 DDX60 VSIR NPM1 UBB MGST1 IL1RN HCK CAMK1 LMO2 CDA CKAP4 ARHGEF1 BLVRA GPI SLC31A2 SAT1 CD74 DUSP7 ARAP1 CNIH4 EIF4A2 EVL PTP4A3 CMPK2 ZFP36L2 HIF1A GRK2 SNX9 IFI16 PHF11 CSK MGST3 HLA-DOA SH2B3 PLAUR NEURL1 RGS10 ARPC2 APOBEC3A GPR137B MIF TNFSF10 RUNX3 PEA15 RPL15 ZFAND6 PRDX1 SYNGR2 HMGB2 S100A10 GSN LIMD1 TLN1 ABI3 HLA-DRA EPSTI1 GDI2 INSIG1 ULK2 ARHGAP1 MCEMP1 BATF3 YBX3 NDUFC1 C3AR1 LST1 CDK2AP2 MPC1 LYZ EIF2AK2 PSMC5 PDCL3 CALM3 COX7C CDC42EP3 EEF2 ARL4C RAB24 RNF213 SCLT1 PARP8 IRS2 GCA PPA1 NLRP12 SP110 DPEP2 C9orf78 ZNF516 TNNI2 NOP53 TJP2 MRPS35 ATP1B3 DYNLT1 CASP1 PCNX1 MTSS1 AHR CORO1A TUBB TMSB4X SASH1 FOS GNB4 CXCR4 BST1 CXCL16 RIGI IRAK3 FYB1 PNPT1 RPL35 IFITM1 ESRRA TMSB10 DPYSL2 TRIM8 TPI1 TBC1D8 ICAM2 MYL6 RPL36A PSMB6 UBXN1 SNRPG F13A1 POU2F2 BTN3A2 PLSCR1 ITGA4 MNDA TBCD EEF1A1 PARP14 HK3 ABRACL MRPL18 PHF19 RPS4Y1 SLC1A5 ISG15 ADD3 MTHFS OSTF1 CD300C SSNA1 STAT2 CD68 ATG3 CCT7 CRISPLD2 METTL9 CCT3 MYL12A ZBED11 DYNLRB1 OGDH

Column: jciinsight-11-192830-s104.xlsx-Blood_markers_Figure1-genename
Genes (1013): ARL4C TAP1 FBXL5 NFATC1 RTN3 TMPO PSMB10 PLD4 CXCL16 EIF2AK2 GLUL GPR65 RPL12 PPIA HAX1 EEF1A1 KLF2 HERC5 CCND3 GDI2 SORL1 RBM38 RHOC TUBA1B HMGB2 CD302 BASP1 CFL1 PCGF5 NDUFB3 NOL4L CTSL SNX5 MCEMP1 CFP NR4A1 ITGAX HLA-DQB1 MGST3 PFKL RPL26 TMEM134 AIP TSPO HLA-DRA TCF7L2 NDUFA13 VAV1 LSP1 AP1M1 MT-CO3 RAB37 TMSB4X NMI SELENOW RBMS1 CEBPA YBX1 PIK3AP1 KDM1B RASAL3 AP2A1 ABRACL PTGER4 SLC2A6 PNPT1 TPI1 BCL2A1 CSNK1G2 ZBTB7A ARHGAP1 RAB24 HLA-DOA OAS3 SLFN5 HIGD1A COX7A2 CRTAP ITGAL PRMT2 DPYSL2 IRF7 EIF4A2 CCT3 NDUFB4 ZNF703 DDX60 PLAC8 MAP4K2 PLAGL2 CLIC1 HLA-DRB5 SRI HES4 TMC6 CPVL FCGR3A CD83 OAS1 SCO2 DDAH2 RPL7A NDUFA12 CYP1B1 AOAH RNF144B DDX60L EIF3D TREM1 ARL6IP4 PAG1 RAP1GAP2 ABCC3 PRDX1 IL6ST ULK2 CDC42 RPL4 GASK1B PIEZO1 CPD RPS5 CD63 HK3 PML STEAP4 ARL6IP5 RPLP0 LAMTOR1 HSBP1 HELZ2 LILRB2 SYNGR2 CKS1B SMCHD1 HCK PIK3CG FAM89B HMGN2 UBXN1 F5 SCRN1 CIB1 RPL13A ATP1B3 ARPC1B PTPRC C1QA RAP1B CSF1R TSPAN14 ADD3 SPRED1 MFSD12 PLEKHO1 TRIM56 CYCS RFTN1 DOCK5 RAB29 PARP9 SLC25A37 VASP TADA3 SH2D3C STK17B MT2A CKB FOS POU2F2 RIGI TSTD1 MYL12A VPS53 RTN1 BCL6 MLX IFI44 XAF1 CARD16 AMPD2 CASP1 RGS18 APOBEC3A PRDX4 MAPKAPK3 ASAH1 ZFP36L1 HLA-DMB PSME2 ICAM4 TPPP3 FUOM PSMC2 PGD GBP1 CYTH4 VIM MYL12B RPL27A ARHGEF40 RPS2 LRRFIP1 NFE2 RGS19 ID2 BAZ2B RPS4Y1 CALML4 SAT1 EMP3 TPMT DRAP1 CDH23 SELL UBC PLBD1 RPS21 SLAMF7 FGD2 MARCO KLF3 GNG5 BTK APOL6 CALHM6 HSP90AB1 LPGAT1 ZFAND5 CD55 PSMC4 UTRN DMXL2 RASGEF1B SH2B2 LMO2 TBCB DCTN3 GIMAP7 PDK4 HSPB1 PARP14 RGS10 SGPP1 PLXNB2 IGSF6 CCR1 NDUFAF3 ATP5MK SFMBT2 ATP5F1B CYTIP CD300C SLC36A4 ADGRE1 PLIN2 CCDC12 BST1 PDIA6 MARCKSL1 CDA CD99 PHACTR1 TRIM8 RPL36A PSMB6 VCAN ADGRE5 LIMD1 RBX1 MT-ND4L RPS23 CALM1 LYSMD2 STK10 IFIT3 TYMP S1PR4 CFD DYNC1LI1 CIRBP ZNF706 LIPA PCBP2 ARRB1 DAZAP2 PTPN6 PSMD4 APOBEC3G HAGH MTSS1 ADISSP FCGRT RBM5 TBC1D8 LYPD2 FGL2 HNRNPA1 IL3RA RPS9 PKN1 METTL9 CUL1 MT-ND1 IFIH1 NCF1 MT-CO1 RAB27A SLC25A6 RPL15 MYL6 KLF10 TALDO1 FLNA PAPSS2 EEF2 EZR TNNI2 SLC31A2 GPR183 NCOA7 ARHGAP24 QPCT SH2B3 MPC1 BATF3 MGLL HIPK2 SNRPB TNFRSF1B NUP58 GBP2 ADAR PYCARD HLA-DMA STAT2 ARPC2 MYO1G ANXA6 FABP5 SLC1A5 CD68 NFKBIZ IVNS1ABP UBB TNFSF13B HIF1A TLR4 BTN3A2 CTSC RPS18 HMOX1 ZFAND6 S100A6 TMEM176A CR1 LRRC25 YWHAH RPS27 IRS2 NDUFA7 MDH2 FMNL2 LILRB1 HLA-F NEURL1 FPR2 SLIRP TPT1 HNRNPU RPL23A VAMP5 IFIT1 CDK6 PPP1CA HLA-C CDKN2D SNRPG LNPEP CCDC88C IFI44L FES S100A11 CACYBP LMNB1 RPL17 SNU13 SET LDHB FAM162A RPL36AL C5AR1 RPS29 OASL NME2 LYST MIEN1 TESC SOD1 VPS29 PTPN1 SECTM1 AHSA1 CDKN1C VPS35 CTSD MPP7 DYNLT1 ANXA1 ZNF281 ATP5MF GPR155 COX7B FZD1 S100A8 PTGES3 TFEC EHBP1L1 MRPL13 RPL38 BIN2 RPL10 CAMK1 APOBEC3C GRK2 GBP4 ZBED11 TBXAS1 PHTF2 ABI3 CDK2AP2 TES PDLIM5 B2M CD4 ANXA4 EPS8 C1orf162 SLC25A5 TMEM176B EGR1 GSTK1 PSAP CACUL1 SERPINA1 C3AR1 IER5 RASSF3 YPEL2 RARA MARCHF1 S1PR3 SP110 NOP53 PLAAT4 STIM2 PHF19 POMP MS4A7 AP5B1 CORO1A TMEM123 NDUFA1 PTGS2 DECR1 SIDT2 MAT2A C19orf38 VSIR CNIH4 ITGAM LRRK2 JPT1 TMEM170B NEDD9 LBR HSPE1 F13A1 NME1 PCNX1 CXCR4 SCIMP RYBP ANKRD13D CAPZB PILRA S100A4 PID1 BTG1 METRNL RHOG PYGL VMA22 LILRA5 LGALS2 CD300A NDUFB5 TJP2 IFITM1 CRIP1 RAPGEF1 KIAA0319L S100A12 SIGLEC1 MSN SCPEP1 ACAA1 TNFSF10 SUN2 PPA1 IFITM2 RPL8 WARS1 HLA-DPB1 PPM1N CHST2 DDX24 TAOK3 HNRNPDL ITGA4 PFN1 UCP2 MSRB1 NDUFB2 HSP90B1 EEF1B2 PDIA3 IVD CD37 VMO1 MRPS35 LAP3 AQP9 CD300LF DTX3L RPS4X ESRRA IGF2R RPS6 IFITM3 BAX SEPTIN9 RPS8 LGALS9 SGK1 SOD2 ISG15 IDH2 TMBIM4 NDUFA6 MEGF9 NRG1 PPP1R7 GNB2 PSMB8 RALY HSPH1 SDCBP EVL PTPRE DUSP5 RNASE2 LSM6 RPS16 CMPK2 PRELID1 RGS12 HSPA5 CD93 MYOF TPM3 HLA-DPA1 ANPEP TNFRSF14 RPL14 LFNG CPEB4 TENT5A ZFP36L2 CDKN1A CSF3R GMFG NAIP HLA-DRB1 PSMA7 SEPTIN6 SLC11A1 DPEP2 AGTPBP1 NECAP2 CCT5 ADRM1 FOSB MICOS13 CD14 PSMB9 AIF1 SERPINB1 GADD45B SVIL NR4A2 NAPA ARPC3 SWAP70 RASSF5 LILRA2 PPP1R14B DUSP1 MCOLN1 XRN1 LAIR1 CALR MS4A4A RAC2 SYTL1 POLD4 ADGRE2 PDLIM2 SH3BP1 RPL19 RELT NAMPT RNASE6 COX8A MICAL1 GBP5 CNDP2 JAK2 UBE2L6 SELPLG STAT1 CREBL2 EPSTI1 MRPL18 ABHD5 GPCPD1 RAB11FIP1 ICAM3 FTH1 IFI16 UBE2J1 SARAF MAP3K8 CHST7 SAMD9L GCA PSMC5 TRIM22 APLP2 CHCHD10 EMB IFI6 ANXA5 NLRP12 CD79B CCZ1 CDC42EP3 KRAS NDUFA5 ICAM2 NACA GTF2I GNAI2 IRF9 ARAP1 FBP1 HSP90AA1 ADA CORO1B COX5B AGPAT3 RPL10A OAZ1 SSNA1 MARCKS BST2 RBBP7 SNRPC GSN IER2 BIRC3 CCDC90B KCTD12 SP100 HEG1 PSME1 MPHOSPH8 C18orf32 TCF4 PEBP1 AIG1 CTNND1 PPM1G FYB1 RHOF RBBP8 SLC2A3 ACTR3 TAF10 GUK1 DEDD2 YIF1A MXD1 CALM2 PWWP2B MOSPD2 CTSA TNFRSF8 AGFG1 RNASET2 MIS18BP1 MT-ND2 DOK2 CST3 TUBB PEA15 SORBS3 VMP1 VNN2 UNC119 PNPLA6 ZC3HAV1 RPS27L TLR2 SPN PTPN18 MNDA HSH2D RPS25 RNF213 ATG3 APH1B UBASH3B WDR11 RRAS FCER1G CSK HLA-E PLSCR1 TIMP1 MT-ND4 FAM107B CAMK2D EMC7 RAB8A SNX18 TAGLN DYNLRB1 PPM1K PSMC3 COMMD7 NDUFV2 LYZ P2RX1 M6PR CD74 PDCL3 PGAM1 C5AR2 SNAPC3 EGR2 RASGRP2 HLA-DQA1 TBC1D1 ZNF516 PTMA HIGD2A GNG2 RPL18A IL17RA SHFL AHR NFKBIA SPI1 KLF6 FPR1 NINJ1 OSTF1 FOSL2 IFI35 IL1RN MAP2K2 PMVK PPDPF IFI30 ST3GAL5 RABGAP1L NABP1 COX7C CYFIP2 ARHGEF1 MAFB LY6E COX6B1 SIVA1 LYN CD36 CASP3 CYC1 CSTA BLVRA IFIT2 COX6C GCH1 SELENOH CLEC10A NUB1 FAM32A MTHFS CAPNS1 UQCRB PGK1 BLOC1S1 LYL1 SASH1 IL13RA1 LST1 RPL35 NPM1 MIDN EAF2 RPSA GPBAR1 COTL1 MVP FTL ARHGDIB DBNL IL1B NPC2 AAMP RICTOR EPB41L3 EDEM3 PRMT2IP CALHM2 MRPS21 RPL13 OGDH LIMD2 OAS2 TMSB10 SAMD9 LY86 GNB4 MX2 ERICH1 SSB LRPAP1 NOL7 SLC40A1 CRISPLD2 DUSP7 SH3BP2 RPL3 NAP1L1 CIAO2B MBD2 ACTN1 CCNL1 EIF6 CCL3 PADI4 SAMHD1 H2AZ1 FAM110A FNDC3B SAXO6 BANF1 PSMA4 TRIB1 TAGLN2 PARP12 TNFAIP2 CLEC2B RIN1 LDHA ZCCHC2 SNX9 ACSL1 MTPN PFDN1 PDCD5 PTP4A2 TXNIP C11orf21 SAP18 WDR1 RNH1 PRDM1 C9orf78 PARP1 WASHC3 ARAP2 ALDH16A1 MT-ND3 MAGED2 TRIM14 VAMP8 PSMD8 MMP24OS SNN CDK2AP1 RBP7 SERF2 MT-CYB NAAA TLN1 HYCC1 RNF24 JUN SEC14L1 TMEM154 COX6A1 ATP1A1 CXCL8 CD81 NSMF S100A10 SCLT1 LTB SAMD4A RPS19 MAP4K4 PTP4A3 SLC44A2 NT5C HSPA8 CEBPB FCGR1A EIF3K PLAUR APEX1 CX3CR1 YBX3 GPR137B ALDH1A1 UNC93B1 ADK DSTN COXFA4 CLEC4D CUX1 ZFP36 ALOX5AP TBC1D10A MAPK14 GRK6 CES1 PSMB1 PECAM1 LCP2 FKBP1A WASF2 C1orf56 EML4 TCIRG1 CREB5 PHF11 CD47 CCM2 NDUFC1 LILRA1 CSTB CALM3 RSAD2 CD48 CIITA CD52 CCT7 SSBP4 RAB10 INSIG1 SIGLEC10 USP15 SRGN BRI3 MCL1 MAD1L1 TYROBP HELZ TBCD PARP8 MX1 SEC11A CKAP4 EIF5A HEBP2 RPL41 BID IKZF1 GPI MIF C1QBP RUNX3 MYD88 ISG20 RGS2 AHNAK ATF5 ACTB RFLNB STXBP2 S100A9 MS4A6A PITPNM1 DUSP6 TBC1D10C PABPC4 IRAK3 MGST1 CHMP5 NKTR

Column: jciinsight-11-192830-s104.xlsx-DEGs_Figure3-gene
Genes (486): P2RX7 ATP1B1 RSRP1 ATOX1 HHEX NDUFA3 SELENOK HLA-DMA BCL2A1 UPP1 CARD16 CLEC4E DCAF12 ZNF451 PRMT2 TNFAIP3 FAM110A IGBP1 UQCRH HLA-DMB PTGR3 JUND HLA-DQA1 JOSD2 GUK1 PLAC8 KBTBD11 ACSL3 NSUN5 ASRGL1 FOLR3 ALDH1A1 TSPAN4 LCP1 CD83 SCO2 HBA1 SFTPD BLVRA ADA2 C2 PIK3CG PSMB3 PTPRJ NARS1 NDUFB10 NME2 GAPDH SPN ATP6V1F HBEGF COXFA4 PSME1 CCDC71L S100A8 SERPINA1 HAUS1 ERICH1 SH3BP5 HLA-DPA1 RPL8 MTSS1 NDUFA13 ARHGAP1 PSMB1 GNPAT CFL1 XPC KCNC3 PGLS MTPN MYL12B OAZ1 CXCL2 BUB3 EIF2B1 AGTRAP BACC1 PSTPIP2 PER1 VAMP3 IGFLR1 RAB20 METRNL MARCKSL1 LARP4 CDIP1 TPM4 TCIRG1 JPT1 EAF1 ZNF395 ARPC5L FAM217B RPL10A RGS10 LMBRD1 LRRK1 MARF1 B4GALT1 IRF1 ETFB RPL26 RPS8 DHX57 P2RY10 PSMA7 TAPBP LILRB4 RPL11 UBE2S GRN MBP MS4A6A CALHM6 INSIG1 PRRC1 AREG RAB37 ZFP36 DNAJB6 RAB34 COX7A2L KDM6B NEU1 TAP1 PIM3 CASP4 SOX4 UBE2L3 HLA-B ZBTB43 PSMB8 RAC2 EIF4A1 MPP1 MPG HBB STOM RPLP0 RPL14 DNASE2 MRPL33 NFATC3 GM2A NAPA SYAP1 GSTO1 DDX42 NAA10 AKIRIN2 FTL HLA-DOA KATNBL1 ATM SUMO1 PSMB9 HMGA1 ELOB ZDHHC1 CNIH4 TRAPPC6B BICD2 NRM TPPP3 GK EHD4 COX6B1 MT2A SAP18 SLC2A3 NACA TTC14 THBD BLVRB RASGEF1B CD63 CD55 TAP2 ICAM1 C1QA HLA-DRA AGO1 KRT10 RASSF1 UBE2J1 L1TD1 RNF122 CSTA ICAM2 OTUD1 PRELID1 SYT17 LCP2 FABP5 PTCD3 POMP AKR1A1 GBP5 RFFL BTN3A1 QSOX1 TMEM43 TPGS1 RBM14 CRTAP TES PNP B2M SMU1 SUMO3 CREG1 ACTN1 ANKRD17 BLOC1S1 PLD4 RPS15 HDAC4 BLOC1S6 LKAAEAR1 POLD3 GPSM3 CTNNBIP1 CUL4B GSAP PFDN5 GRPEL1 IL1RN DBI CLU LY96 RPS3 ETF1 RPAIN RELL1 DUSP3 MTHFD2 HCAR3 RNASE2 STARD4 UQCR10 CBR1 RBIS FHL3 EFHD2 TBC1D10A HLA-F GBP2 GSDMD NPHP3 DNAJC8 RPS12 TMSB10 PEX2 RTN1 KLHL24 ITPRIP ICAM4 RABGEF1 PAGR1 CD14 COX17 GPR183 PILRA ALDH2 MYOF PHACTR1 SLC60A2 TCP11L2 IRF8 COX8A RPLP1 CREB5 VAMP5 SGK1 MRPL14 VSIG4 STAG2 EIF3G H2AJ CYCS TFEC AQP9 TMEM167A SCGB3A1 S100A12 UBL5 CAMK1D C19orf25 RNPC3 ANAPC15 PRDX2 SLC35E3 COX7C UBE2L6 ACOX1 PIK3R1 ERN1 ACSL1 ATP1B3 CAPG BST1 GNA15 PEA15 MAPK6 MIF NCOA3 CCNH BAZ1A HAVCR2 GRINA IMPA2 WARS1 PLAUR RPL35A MAP3K1 CIMAP1B FOXO3 TAMALIN ACTG1 GADD45GIP1 TNFRSF14 SLC25A37 ARL14EP PSME2 ARPC3 PARP14 COG2 C2CD5 EGR3 LUC7L3 KIAA0319L PSMA4 CCL3 PWWP2A DPEP2 STAT3 UFC1 NFIL3 MRPL54 HYCC1 CXorf38 ABRACL RPL19 ELF1 GNG10 TYMP RPSA LARP4B WDR1 RPL32 PPIF GSTK1 LAP3 MTHFR TXNL4A SHISA5 SAP30 STAT1 RPS28 NLRP3 UBA52 RNF19B LDLRAD4 IL31RA ZNF217 NLRC5 EIF3K TMEM219 GBP1 CD48 LGALS3BP SHPRH JAK3 RER1 CHSY1 HBA2 ARHGEF3 CLASRP B3GNT5 KHDC4 MAPRE1 LDLR CTSB STAB1 FKBP5 MXD1 MMP24OS SPIDR HLA-DPB1 GABARAPL2 ATF3 GADD45B ALKBH7 ID2 CTSA TYW5 NRG1 CUL1 SMCO4 FCGR1A HNRNPA1 SERP1 SAMSN1 FTH1 TRMT10C CMC2 GNG5 METTL9 NPC2 TMEM260 MAP3K7CL XPNPEP1 ATP6V1G1 RBBP6 HOMER3 PSMC6 CAMK2D GNG2 SSBP1 ARLN SLC40A1 ZFAND6 ZBTB4 ARL4A ZNF770 GLB1 C19orf53 AGFG1 COX5B ZBTB38 TTC9 RGCC SLC3A2 TMEM154 ACAA1 NAP1L1 AKNA PPA1 CD36 IVNS1ABP SECTM1 PTCH2 FOSL2 NANS ARHGEF2 ATP5MG SLC25A40 PSMB10 DNPH1 ATF5 ATP6V1D RPL28 RPL29 CD74 AIF1 GMFG MAPK1IP1L ATP6V0D1 TRNP1 TMEM80 ATP13A3 TRIM38 P2RX4 RACK1 CLPX EREG HLA-E SPRYD3 NIBAN1 NDUFA12 ATP5PF MAP2K2 RBCK1 RPL30 NCF1 PTAR1 EIF1 UBASH3B COPE PRKACB RIPK2 CDC26 ATXN3 IFI35 IL1B
